Paper: PMC5792714
Source: Rummagene, which extracts columns of genes from supplementary tables. Genes are given as human symbols even where the study used another organism, and not in the table's order.

Column: molce-41-1-55.nxml--Gene
Caption: molecular mechanisms of peroxisomal proteins are briefly described in this review (Fig. 1 and **Table 1**)  Peroxisomal proteins and their relevance with pathological aspectsPEX1PEX2PEX3PEX5PEX6PEX7PEX10PEX11βPEX12PEX13PEX14PEX16PEX19PEX26ACBD5 (Atg37)
Genes (13): PEX1, PEX10, PEX12, PEX13, PEX14, PEX16, PEX19, PEX2, PEX26, PEX3, PEX5, PEX6, PEX7
